Paper: PMC11990852
Source: Rummagene, which extracts columns of genes from supplementary tables. Genes are given as human symbols even where the study used another organism, and not in the table's order.

Column: plants-14-01094.nxml-Table_A2-Variables_1
Genes (5): POMC SFXN1 LIPG SALL1 KCNMA1
